Source: Rummagene, which extracts columns of genes from supplementary tables. Genes are given as human symbols even where the study used another organism, and not in the table's order.

Genes (16): ATG14, ATG4C, ULK2, WDR45B, GABARAPL2, ATG101, ATG4D, GABARAP, ATG13, ATG4B, WIPI2, MAP1LC3C, MAP1LC3B, GABARAPL1, ATG2B, ATG9B
Column: BMRI2018-5195416.nxml--Unnamed_0
Caption: Many of these components are evolutionarily conserved from yeast to mammals, including in Drosophila (**Table 1**)  Conserved Autophagy-related genes in Drosophila, neurodegenerative phenotypes, and/or modification of AD modelsULK1/ATG1Atg13Atg17Atg101BECN1Atg14Vps15/ird1Vps34/Pi3K59FATG3ATG4AAtg4bATG5ATG7MAP1LC3AAtg8bATG10ATG12ATG16L1ATG9AATG2AWIPI1Atg18aAtg18b

Genes (12): ATG3, ATG2A, ATG9A, ATG16L1, MAP1LC3A, ATG4A, ATG5, ATG12, ATG10, BECN1, ATG7, WIPI1
Column: BMRI2018-5195416.nxml--Human_gene

Paper: PMC5985114
